Paper: PMC8570510
Source: Rummagene, which extracts columns of genes from supplementary tables. Genes are given as human symbols even where the study used another organism, and not in the table's order.

Column: pgen.1009865.s025.xlsx-Sheet1-Unnamed_4; pgen.1009865.s025.xlsx-Sheet1-Unnamed_5
Caption: on D0, D4, and D14, respectively, and 582 AI variants in 454 context-dependent peaks (**S16 Table**)  Allelic Imbalance.Target Gene is identified if linked by two or more approaches. A plot of allelic imbalance at the NR1H3 locus is shown in S6 Fig.(XLSX)  Click here for additional data file
Genes (51): ANGPT4, TRIM47, SFRP1, PRR5, ELOVL6, DLC1, SESN1, PGM2, RXRA, KIAA1549L, PDE5A, RGS4, ATP2B4, GLI2, MMD, CDC20, NR1H3, GALNT15, MMP16, KCNK2, CRISPLD2, PLCL1, THBS1, RTN4RL1, HTRA3, ACADS, SUOX, CDON, ASIC1, MYL12B, TMEM176B, LPAR1, PRSS23, FGF18, FMN1, HMGCS1, NEK9, ANGPTL2, TRIP13, SERTAD1, GALNT16, CDA, CMBL, TMEM53, LBH, ZNF367, ITGA8, PAQR6, BTN2A1, PDZD2, AKR1C3

Column: pgen.1009865.s024.xlsx-Sheet1-Unnamed_10
Caption: 4,954 context-dependent peaks that overlapped GWAS signals, 1,448 were preadipocyte-dependent and 1,461 were adipocyte-dependent (**S15 Table**)  GWAS variants overlapping context-dependent peaks.All GWAS variants (r2>0.8) overlapping context-dependent peaks, not limited to peaks linked to genes. Due to rounding of p-values in the GWAS catalog to one digit, some signal lead variants have multiple traits that share the most significant p-value. In such cases, multiple best traits for the same lead variant are listed in separate rows of the table. We included all listed GWAS traits and Experimental Factor Ontology (EFO) terms for a signal, regardless of how many EFO terms a trait mapped to. This is in contrast to the enrichment analysis in S14 Table where traits that mapped to 5 or more EFO terms were removed.(XLSX)  Click here for additional data file
Genes (1089): ECHDC3, MED13L, DARS1, RUNX1T1, GRK5, C1R, CDKAL1, ZC3H12C, GIPR, ABI3BP, MPP7, TBX5, KCNMA1, PTCH2, GSTA1, ARHGAP26, CPB2, DCUN1D4, TRAIP, ADAMTS5, TFDP2, SLC6A13, ARID2, LIPG, DKK3, METTL15, LPA, IL16, PCDH7, PMCH, SINHCAF, MKLN1, CACNA1C, SLC14A1, CRP, NME7, CENPV, MRTFA, KICS2, LRCH1, ZNF366, SCAF4, JADE2, NCAM2, COL8A2, SCAI, CNTN2, PRXL2A, SLC17A2, CNOT1, MINK1, LACTB, SNX13, DOCK10, RASA2, BLTP3A, SEC14L4, TASP1, CCDC57, ZSWIM6, LBP, NOX4, ITPR2, ATG5, SPATS2L, HIP1, HRH1, ANKDD1A, HIVEP3, IL27, MED9, UBAP2, IGFBP5, OAS1, GRHL1, GPNMB, SLC34A1, CBL, CPEB4, TRAF3IP2, TBX15, CABCOCO1, DKK1, JMJD1C, ABCB11, DOT1L, AADAT, FBXW11, SCARA5, ABI2, CAPZB, SCD, CELF2, MARK3, TRAF3, GATB, NOD2, ADK, GLIS3, MAP4, FOXE1, CUBN, NRF1, OPTN, AREG, MED30, ADAMTSL3, CIB4, ODF1, DENND1A, ADAMTS6, SEMA3G, PLCB1, SPON1, ADGRG6, RCOR1, ATG10, RDH14, IL12A, YAP1, LRMDA, BPI, ADAMTS13, TMEM108, UNG, ASPH, PCSK6, HAO1, STEAP2, ZNF76, IGFBP3, VCAN, B4GALT1, SGIP1, FRZB, ALX3, GNG12, TULP4, FOXO3, SLC14A2, ITGA4, RAB10, WDR70, TEX14, PI3, LRP8, RREB1, APOA1, IRF8, FOSL2, MSRB3, CXCL6, SPCS3, APOL1, FAM114A1, ZMIZ1, LEKR1, VMP1, EIF4G3, XPO4, CPNE1, KLK2, CREB3L4, REV3L, PKDCC, CFAP251, TOMM40, RFT1, DNMT3B, PDLIM5, ADH4, TOP1, TMEM131L, TMCC2, BCKDHB, MADD, CWC27, CYP2A6, NUDT12, TAGLN, PTX4, HORMAD2, SMPDL3A, RNF6, CLDN23, CD46, SMG6, PHTF2, CD55, CCDC171, TBX3, EHBP1, UNC5CL, PECAM1, DHODH, SLC10A7, FAM13A, HIVEP1, EDEM2, EFHC1, EPAS1, CCDC63, PSMD6, RANGAP1, GJA1, ERAP1, MAPK1, H1-10, CDH13, RBM19, MAL2, OLFM2, DRC12, CD36, ADH1C, YWHAB, GTF2H4, RASSF3, TBC1D1, C9orf72, RALY, ABCF1, PXK, SLC2A2, COX11, CCDC85A, MAP3K8, CMIP, PLA2G6, FABP6, TNC, PTK2, CDC42BPA, NT5E, OTOL1, HSD17B12, FAM117B, GPR160, FOXO1, SUZ12, SYN3, PIK3R1, DDO, TAX1BP1, RBM6, PAX3, VPS13C, TASOR, SETBP1, SYN2, TREH, WNK1, WIF1, DPEP2, POU2AF1, PITPNM2, CA8, HHIP, ST3GAL3, ANKRD55, CD34, TMEM154, CAV2, PSPH, HLA-DOB, COX5A, THEM4, TNFRSF11B, IL12RB1, MAP3K3, ESR1, SKAP1, GRM5, LSM3, SERPINF2, PPARG, KREMEN1, RALB, DGKH, ST7L, CSH1, SLC28A3, POR, CDKN1A, PRDM6, TMPRSS6, SEMA4D, DNER, DLC1, MACO1, RAD51B, C11orf58, KANSL1, FERMT2, SCNN1G, EREG, MEOX2, DIS3L2, SIX3, NAB1, HPD, VSIR, VEGFC, MMP10, AP2B1, NLGN1, RBL2, PADI3, KCTD20, SMIM20, PLCL1, PPA2, MSRA, BCL11A, RSBN1L, STAT6, ITIH1, LGR4, WHR1, H2BC13, FAM174A, TRPS1, CDH11, SLC38A4, FBN1, NUMA1, ANAPC1, SOX17, AKR1A1, PCSK1, CFHR4, GFRAL, ARRDC3, FUT8, PLCXD2, TSPAN8, TSPAN10, ANKRD36, CST6, HDAC9, AQP1, LRP11, PFKFB2, KLF3, ROR1, RNLS, TNFRSF11A, MYC, MCPH1, TMEM119, AKAP10, CAST, ST3GAL4, ASAP1, FBXO32, B3GLCT, BNC2, LITAF, DCLK1, ATP5PO, SERPINB7, IP6K1, ZHX2, INSR, IL4R, ASXL2, MYO9A, GORAB, RAI14, FAM20A, HEATR1, ALDH3A1, ATXN1, GAS7, CGA, CEP250, IL11RA, SLC8A1, RNASE3, KIAA0319L, ARNT, PPP1R21, LYPLAL1, NT5C2, CPN1, TRHDE, PLAU, RHBDD2, SLC1A2, HTR4, SPTBN1, WDR1, EPS15L1, AP3S2, SPPL2A, IGSF11, TGFBR2, DSTYK, MAN1C1, FMO3, GPD2, PAM, UCK2, ACSS2, KPNA4, DIP2B, BMP1, NPR3, NFASC, PIGL, SPOCK1, THRB, RNF150, PEBP4, EPHA1, TJP2, NEK6, NFKB1, CCDC30, LIPC, NAGLU, FGFR4, C10orf67, IMMP2L, CBLN1, PSMA5, HLA-A, RALGPS2, SPRED2, KLF12, COL4A4, TCF4, RXFP2, CHRM2, CRIM1, TXNRD2, MBNL1, CCT2, RERE, SH3PXD2A, ZBTB16, RNF114, GAREM1, MEF2C, ITGB8, GREM1, CFB, ANKFN1, PCIF1, GPC1, ACTR2, HSPG2, DCAF1, STAB1, ADCY5, HLA-B, TRIM37, SLC16A1, SLC25A22, ADCY3, HCK, ERG, ATP8B4, LAPTM4B, KBTBD2, COL8A1, SEMA5A, GPC6, WWP2, LARP6, CD28, CCDC126, OR52H1, ASAP2, RBP4, FAM171B, ZFP36L1, CD58, FBN2, NRIP1, DCK, ACSL1, CCDC68, IL1R2, RUNX1, TOM1L2, PDE7B, IL1R1, PPP1R11, ZNF385B, DIAPH3, GAB2, DDI2, GRIN2A, ABCC9, CYP26B1, TNFAIP3, CPED1, VKORC1, PALLD, PSG5, SFRP4, PPP6R3, POT1, GYPC, EBF1, KITLG, PROCR, ELP4, ZNF438, IGF2BP3, TRERF1, IGF1R, PCMTD2, TNFAIP8, SORBS2, ELOVL2, NRP1, IFI16, NBEAL1, ZMAT2, CASQ2, CCDC34, NREP, SLC2A9, HEATR5B, NID1, ANK3, HIBCH, LTBP2, DUSP10, CIMIP6, BMP4, EPB41L2, RCL1, PPHLN1, ADAM30, SORL1, PRRC2A, SND1, FNDC3B, PLA2G5, LGALS4, GALNT15, APBA1, PLCE1, CXCL5, RBMS2, IL12RB2, SNAI2, ACADS, SPHK1, UHRF1, PHGDH, AKR1C1, SLC5A6, NUP160, ADAMTS9, MYH9, MAP3K2, HTRA1, BANK1, CTSH, TCF7L2, GOSR2, CSF2, PDGFRA, ZSWIM2, DIPK2A, ZC2HC1C, RETN, DAPK2, MYCBP2, IFIT2, HLA-C, MICU2, SEMA6D, PITX2, AKAP13, RAP1GAP2, CYB5D2, EFR3B, ANGPTL8, IRAG1, NDFIP1, DGKD, TRMT10C, PLCL2, EFEMP1, CDK6, GOT2, ACVR2B, FLRT2, IL7R, DCLK2, SLC7A1, CR1, SIGLEC9, AKR1B10, SIRT1, PLXNC1, ART4, MYH11, RPN1, PELO, NR5A2, LRP4, NOB1, ZNF831, IER3, H6PD, GPATCH1, NGEF, DIP2A, SCAMP5, ACKR1, SDCCAG8, ESD, PIK3C2B, MYBPHL, DPY19L1, HAUS6, IGF1, GSDMA, MLXIP, CABLES1, MAFF, VTI1A, ARL3, SP2, SETDB1, ADGRV1, SULT1B1, CAMK2G, CD160, EFCAB12, ARK2N, KIAA1328, FHL5, KMT5B, SLC4A7, PHLDB1, ORM1, TNNT3, RP1L1, TRAF1, RELT, C4A, TG, KLHL42, MAST4, MAML3, PIK3CG, ZNF469, LOXL1, RIPK2, SLIT2, ABLIM3, ULK4, DICER1, PJA2, TBC1D16, WDR49, BABAM2, TBL2, SLC5A11, ATP2B1, SMAD6, SUPT3H, CORO7, HMGA2, PITPNM3, PENK, IGF2BP2, ITIH5, SLC15A4, SOX9, HBS1L, RYBP, STAG1, PRKD1, CAMK2D, SEMA3F, MTOR, BTBD16, IL17RD, SCARB1, HEMK2, TMEM229B, TLN2, SPARCL1, MYO5B, DUSP12, EGF, ZNF664, CNTFR, NBPF20, JHY, COG6, SLC24A3, CARD10, A4GALT, MBNL2, SERPINE2, ALDH1A2, PICALM, ADHFE1, CASS4, CCND3, TTN, RGMA, NEMP2, RALGPS1, MLXIPL, NEO1, NUP37, AK6, MAML2, NR3C1, RHOU, KRT33A, MAP3K20, MC1R, LIN52, RGCC, PIDD1, AFF1, MMP20, KIAA1755, AUTS2, HPSE, LIN54, JAZF1, NDUFS4, IL38, MFGE8, MARK4, ZCWPW1, MUC22, VPS13A, COL21A1, GATA6, TSPAN14, CFL2, FAF1, TNS3, TSKU, MAPKAP1, RPP25, MMP12, FXYD5, SH3TC2, FILIP1, BTN2A1, PRICKLE1, SDK1, TNS1, MANF, RPGRIP1L, PADI4, AHNAK, STK38L, NPPC, MTNR1B, CD109, SNAP91, PLEK, KIZ, TNFRSF19, PLEKHA7, PHLDB2, NICN1, HOXC4, AIG1, PCOLCE2, NIPSNAP2, TSHZ3, COL1A1, ARVCF, SLC7A6, KCNJ6, LECT2, DEPDC1B, IP6K3, FLNB, SLC38A9, FOXP1, MDFIC, APOL3, TANC2, ERI1, CEP85, SLC25A28, KIF3C, PRPF40A, CTTNBP2, UBE2I, EP300, ELL2, ADAM19, CAT, NPTX1, CYP21A2, MPHOSPH9, PHC2, CDH6, DDC, SNX19, ZNF365, PACSIN2, LONRF2, MACF1, EBF2, PTPN11, USP34, MTTP, OLA1, SLC1A3, ANGPT1, WNT16, AKAP9, MXD1, TRIP11, RNASEH2B, STXBP5, TIPARP, CHD9, KLHL38, CBR3, WWP1, ARID5B, TRIM27, ETV7, TBL1XR1, PPP1R13B, KLB, MAGI2, SNRNP27, PXT1, BMAL1, PEMT, RARRES1, NRXN3, C1orf21, FGD4, MANBA, ATF6B, FST, PLB1, IRF6, UBE2E2, CTBP2, ANTXR2, GLDC, IL2RA, MTAP, SEC16B, POP5, PDE1A, ZAR1, VEZT, ADH7, TDRKH, ADH1B, THADA, CRPPA, ABCG8, GSDMC, PRTFDC1, ENTPD5, LRIG1, FAM151A, DGKG, L3MBTL2, APOE, PRR5L, KCNN3, BANP, LYPLA1, TNFSF4, TARS1, SLC17A4, CYP27A1, PLK2, MECOM, SIPA1L1, WDR27, SLC22A4, DYM, TINF2, CALCRL, PINX1, RAD54B, MYLK2, PER2, ATP1B1, DDX6, CAPZA1, TMEM135, LRRC1, KCNQ5, FMNL2, PSMD9, F2R, EZR, UBE2E3, PTPRK, PRRX1, DGKB, MIX23, CCNH, SLC6A2, FGL1, FLT1, CARS1, SYPL2, MIER1, TNFSF15, NEK9, RBBP8, SLC5A1, MDGA1, MSR1, ERAP2, OSMR, NCOA3, HROB, C8B, MFSD2B, ZEB2, COG5, TMPRSS5, OASL, ATG7, ZFAND6, MRAS, GMDS, ZZEF1, APBB1, PCNX1, DAB2, HP, CRELD1, GNA12, EN1, EXOC4, CLPB, KALRN, GRAMD1C, PLTP, ANK1, MEIS1, GGH, SP3, ZBTB38, TWIST1, ADH5, TGM3, SEMA3A, NOL4L, EIF2S2, PLIN4, LMAN2L, AGPAT5, CTDSPL2, DOCK7, XKR6, DENND2B, ATXN2, PRR16, UBE3D, SSBP3, CRCP, GTF2I, BPIFB1, TNPO1, PPP6C, ZAP70, UBE2L3, TMEM182, PNPLA2, BBS4, MAPT, SLC2A4, CSE1L, TCN2, RBKS, PRKCE, APLP2, FLOT1, RPS6, ARL15, MANSC1, NF1, LPP, SULT2A1, TRIP12, HAAO, ASTN2, JCAD, ACTR1A, PLOD1, CIITA, CDK12, PTPRR, PTPN1, SMARCAD1, PLA2R1, GALNTL6, BCL2L11, AKNA, UBAC2, PAX8, SMAD3, TNIP1, MPO, RARB, ABCG2, ME3, NQO1, APCS, TBC1D14, NECTIN2, GRB2, PDGFC, TMEM170B, SPG7, MORF4L1, THBS4, ACP2, HEATR3, PRSS23, ZFHX3, LAMC1, CYFIP2, SSPN, CISD2, FCN3, C1GALT1, QSOX1, LGALS2, ZFAND3, BDNF, ADIPOQ, BTBD9, HPGDS, PDGFD, OTUD7B, SPTBN4, CEBPE, SBNO1, LPAR1, ARHGAP24, PIGU, MAFB, AFAP1, L3MBTL3, ZC3H11B, SCAND1, EPO, LRIG3, CTLA4, MLF1, IRAK1BP1, F5, GATAD2A, AHDC1, CDK14, PKD1L3, DNAJB1, PRDX6, VWF, CCL8, LRCH4, PPIP5K1, ACYP2, IREB2, NOS1AP, TGFBI, MECR, COBLL1, ATXN10, SLC20A2, MYL2, PTHLH, C17orf58, LGALS3, LEPR, FAM107B
